Paper: PMC4554742
Source: Rummagene, which extracts columns of genes from supplementary tables. Genes are given as human symbols even where the study used another organism, and not in the table's order.

Column: 281_2015_Article_506.nxml--Biomarker
Caption: The serum level of GDF-1**5**  Biomarker in SSc-ILDSP-D and KL-6CCL18CXCL4CXCL8S100A8/9COMPGDF-15
Genes (5): CCL18, COMP, CXCL8, GDF15, PF4
